Paper: PMC10665390
Gene lists read by software from the paper's tables and supplementary files (Rummagene). Names were converted to human gene symbols, whatever the organism studied; row order is not kept.

Column: 41598_2023_46852_MOESM1_ESM.docx-1-Gene
Caption: Scale bar = 100 μm. Uncropped gels and plots are presented in Supplementary Fig. **S5**  Supplementary Information
Genes (71): ABCA12, AFM, ANKRD30B, ATXN3, CADM1, CAMKK2, CASP5, CCDC80, CCNC, CD34, CNBD1, CRACD, DHX37, FGFRL1, FLNA, FMNL2, HGFAC, HLA-DQA1, HLA-DQB1, HLA-DQB2, HRCT1, ICA1L, IFNL2, IGF2R, IPO7, KCNN2, KDM6B, KIF1A, KLHL23, KRTAP5-1, KRTAP5-2, KRTAP5-5, KRTAP9-9, LRRC56, MADCAM1, MAGEC1, MAML3, MMAB, MMEL1, MRO, MUC12, MUC16, MUC17, MUC3A, MUC4, NLRP5, NPC2, NUMBL, OR2T4, OR7E24, PABPC1, PCMTD1, PCNT, PKD2, PLCZ1, POGLUT3, PRDM11, PRIM2, PSMD11, RAI1, RBM23, RBM45, RBMXL1, RNFT2, RNPC3, SLC2A5, SMPD1, SP100, TXNDC2, ZBTB47, ZNF717
